Paper: PMC12753045 (part 2 of 3)
Source: Rummagene, which extracts columns of genes from supplementary tables. Genes are given as human symbols even where the study used another organism, and not in the table's order.

Column: pone.0339886.s003.xlsx-SCD_full-Gene_ID
Genes (1255): PPT1 VIM MT-CYB APEX1 GC ANK1 ANXA11 RPS6 CCT4 PKM CLYBL RPS7 PSME1 CALM1 FN3K CPPED1 SNTB2 DBI ACADS GSTM4 PSMD6 TPM2 BAG3 MTIF2 PDCD6IP NUBPL NDUFV2 HSPB2 CTSZ ACAA1 RADX TRIM5 GSTM2 NRAP GRSF1 RPL37A MLYCD MYH4 HSPA8 RPN2 GOT2 PDLIM5 COL18A1 MTARC2 SORBS2 CAND2 FHL1 CAVIN3 SDHB CYB5B PFDN5 SLC25A6 NDUFB6 MRPL49 THSD4 MAOB DMD A2M CAB39L SELENBP1 MKLN1 WDR1 STIP1 NDUFS2 CAP2 PSMD5 ECHS1 MFAP5 CRYAB NDUFA3 MAT2A FHL2 SGCD ALB S100A9 CBR1 PPM1A HSP90AB1 F9 ALAD ACAA2 MECP2 GYS1 NLRX1 CCDC66 KGD4 JCHAIN PEA15 COL8A1 CTSG CAPZA2 STX7 PLAA AIFM1 CYC1 PDCD6 CDH2 CPVL NDUFS5 TNNI3 LRRC47 HHATL CCT3 PTER SIRT5 MYLK3 PSMC6 RPL11 PGK1 EML2 OLA1 MRPL38 NID2 BZW2 ATPAF1 NAP1L1 COL1A2 MFGE8 BCL2L13 MAP3K20 HSD17B4 IBA57 ITGA7 LGALS3 FGA ABCD3 CSTB HSP90B1 MRPS27 CAVIN2 UBAP1L BDH1 AZGP1 SLC27A6 GANAB RSU1 PTPA EZR SPTBN1 ACTR1A ACSL1 AK4 IDH1 HK1 PSMB3 TMEM33 AKR1C1 SUCLA2 OPA1 UQCRB ELOB AFM RDH13 LETM1 PPP1CB VPS29 SLC25A4 PRDX4 LDHA SMPX RACK1 CCT6A EPB42 CYCS MRPS21 FKBP1A LACTB TTC38 KRT16 COQ9 TSPO PRKAR1A ATP5F1B COL15A1 ACTR1B HERC2 CCNK NAP1L4 ACTB IQGAP1 RPL10L GSTM3 SOD1 PNP PDXK GDI2 MGST3 ATP2B2 ORM2 ECHDC2 HRG MAPK1IP1L PDLIM3 P4HB GGT5 COXFA4 RAB12 CIZ1 SPHKAP COQ5 YWHAB CSRP3 JPH2 NHLRC2 PSMA1 PYGM PEPD ASAH1 EPS8L3 ARHGAP1 CDC23 PAFAH1B1 C1orf87 ISOC2 DDX1 CCT7 FABP3 RPLP2 RPS12 PRDX3 LANCL1 SH3BGR AASS RAB1B DGLUCY MFAP4 PSAP SDHA ECI2 NUCLEOLIN HSPA4 MOGS HARS2 RAB11B ARL8B CNDP2 MT-CO1 RRAD PYGB HIBCH NID1 TRAP1 RAB10 YWHAQ ADH5 DCTN1 PLIN4 ACAD9 PSMB4 EPRS1 MACROD1 CCT2 CDS2 HSPH1 NDUFA11 CYB5R1 PPP2CB EPHX2 UQCRC2 OXSR1 DSP ACTN1 RPL18 NDUFC2 PNPT1 TUBB6 RAB7A SLC2A4 TFAM RPL29 MRPL46 RRAS2 PSMD7 TNS1 EXOG PGAM2 CAVIN1 TMX4 GSTK1 AKR7A2 NDUFS8 WARS1 NAGK ATP1A3 NDUFS4 APPL1 OXCT1 PSMD13 NTMT1 HSPG2 SSBP1 PSMC3 ACP1 CAPNS1 PRKACA ADCY5 TNNC1 EHD1 SAMM50 RPL6 WARS2 TUBA1A ACAT1 YWHAZ PSMB1 HNRNPL MYO1C GNB4 CCT8 PARK7 COQ6 ACTC1 TANGO2 KCTD12 ARHGDIA TARS1 MRPS2 MYL2 COX7A2 SPR HNRNPC TMEM256 RPLP1 MYH7 RPS10 VCP CANX VWA8 CAPZB IDH3G DNM1L VCL SERPING1 HBA1 CHCHD3 FTH1 NUMA1 LAMB2 ATP5F1A MRPS28 IVD ACTR3 S100A1 ACTA1 HINT2 SUOX SYNPO2L SDR39U1 SARS2 SLC4A1 NDUFS1 MPC2 TLN2 FKBP2 NACA MYH1 KANK1 TUBB4B PACSIN3 COA3 LMNA DNAJA4 MYZAP NIPSNAP3B MT-ND4 DPYSL3 CPT1B VTN TPM3 EMILIN2 ATP5F1C FERMT2 RAB21 HEBP2 CAVIN4 KRT10 CPT2 NDUFA12 MRPS22 EEF1E1 GPS1 DECR1 MDH2 PCMT1 CA2 SNX3 ETFRF1 PPOX HP MT-ATP6 HNRNPA1 LOXL1 MRPS9 APOA4 ACSS1 TNXB SEPTIN2 HSD17B8 ABHD10 SPATA20 NDUFB10 AP2M1 CRAT PDK1 ATP5PB NUDT6 COQ7 AKR1B1 OR13H1 EPHX1 ACOT9 EFEMP1 FLII SMTN ALDH9A1 COX7A2L ME2 RAC2 DIABLO F2 MTCH2 MYOZ2 AGT SCO1 HBD MAP1B CFB EMILIN1 HIBADH PSMD11 DARS2 S100A6 KPNB1 HDHD2 PURA CRYM TST ADHFE1 DCN NQO2 PHB1 MSRA GRM5 OBSCN ME3 UQCRHL APOO FAM162A GSTP1 NDUFB8 ANKRD1 DYNLRB2 SPTB CYB5R3 TMSB10 ACTR2 COL1A1 CKB PARVB GPI PSMC2 SLC8A1 AK2 LMNB2 NDUFB2 GPD1 GRPEL1 DCTN2 TMEM109 PRUNE1 ATP5PD ADIPOQ ATP5ME SPTAN1 ACOT2 ACAD8 WDR77 RPS9 TUBB RPL38 ALDH5A1 THBS4 COPS7A LRPPRC SLMAP EIF5A DSTN RPL35 COPS3 FGG NDUFB4 LAMB1 THEM6 H2AC25 PPP2R2D S100A13 CILP CAPN1 ETHE1 DDAH2 RPS24 PTGR1 TIMM44 AHSA1 PRKCSH ACO1 COX5B MCCC2 SLC25A3 TMEM143 PGAM1 VAPA APOBEC2 ATIC DDX39B ISOC1 CUL4A ECH1 UGP2 HSPB1 LONP1 SACS ANK3 SFPQ HNRNPH1 EEF1G APOA1 LMOD2 PSMA2 ATP1A2 GPT XRCC6 MRPS16 LGALS3BP PSMA5 NDUFAF3 C1orf105 LYPLAL1 SUPV3L1 FXYD1 ALDH4A1 XIRP2 SLC35A4 PRELP KNG1 EARS2 PHPT1 PEBP1 RPS2 RPS3A GPX1 TMLHE PRDX5 CTNNA1 MRPS7 RPS27 ALDH7A1 ESD RAB5C PFKM FABP5 TUBB2B COL6A1 ATP5MG DLST UBE2N HSPA5 ACTN2 ARF3 FHIT MICOS13 GPNMB COL5A3 FAHD1 VLDLR NDUFA7 TMSB4X NDUFA1 RPL27A LAP3 PRKACB TOM1 HP1BP3 MATR3 PMPCB KRT1 CAV1 PGM1 H2AZ1 PRDX6 HSPE1 RPL8 OTUB1 NIPSNAP2 LMO7 GYG1 UNC45B FLOT2 PSMD2 MIPEP DNAJB4 HAGH VDAC3 SSPN NIPSNAP3A MAP4 PRDX1 STBD1 PRPS1L1 PPIF LIMCH1 KPNA3 ITIH2 SLC25A12 ATP5PO TTR CRIP2 ANXA5 C3 MYOM3 POPDC2 ARF4 KANK2 MYOM2 COX6C WFS1 HADHB RPS18 PSMA3 HNRNPH3 EEF1A2 PNKD TAGLN2 NME1 TIMM50 MRPS34 ETFDH RPS19 RPS8 SPRYD4 USP14 GLUD1 NFS1 OPA3 BSG ALDOC NNT LAMA4 COASY BGN PFKP C1QBP FAHD2A HDHD5 ENO1 BLVRB RPS3 NIT2 MYL6 CALR GAPDH DSG2 CLIC4 TPI1 ALDH2 DARS1 TXNDC12 DAG1 RIDA NARS1 NDUFV1 UQCRQ SERPIND1 COQ8A PCBD1 CFH ATAD3C ACADSB NIBAN1 ATP1B1 RNH1 MRPS23 JUP HRC COG5 TXNL1 ANXA1 CYB5A PNPO PFN1 GLS H2AC11 EEF1D TRIM54 NDUFAB1 LAMA5 GCSH CISD1 IARS2 UQCC1 TCP1 DBT PTGR2 SIRT3 RPL4 ACO2 HEXA UBAP2L COL2A1 DDAH1 MT-ND5 UBA1 FARSB SIAE HSPA1A ACADVL USO1 GRHPR CSE1L YBX2 CHDH DSC2 HNRNPK AFG3L2 MGST2 MTX1 DAD1 CHP1 CRYZ ECI1 ATP1A1 RABGAP1L GEMIN4 MYL9 CFL1 STT3B VPS50 ORM1 GET3 NDUFB11 CASQ2 MYL4 RPL14 NDUFB1 EIF3CL ALDH3A2 H2BC1 PDE1C STOM HSPA9 RPL31 AHSG CD36 TGFBI PSMA6 MYL10 RPN1 MRPL47 ATP5MK NDUFA9 ILK GCDH PSMB5 VAT1 RPL24 SNX18 RTRAF MB SLC25A5 COPS6 SCCPDH RIT1 UQCR10 NDUFB7 CP YWHAG MYADM COL4A1 MMUT SORBS1 DES CES1 HBG1 MPST DLAT PDHA1 FIS1 CPS1 ALDH6A1 MYBPC3 MCEE RPL13 FLNB RHOT1 PPP1R12B SUCLG1 MRPL19 FBLN2 ANXA4 HDDC2 RUVBL1 IMMT FCHO1 USP5 TARDBP XPO1 HSPB7 CALU AGK RPS21 GLRX SYPL1 COQ10A DCXR DYSF DPYSL2 LPP PANK4 PKP2 NDUFA13 DNPH1 BCAT2 NDUFAF4 MXRA7 NDUFB9 NDUFA10 DYNC1H1 LGALS1 TNNT2 LAMA2 GLO1 SLC2A1 LDB3 RPL7 KARS1 RPS20 HPX CLUH H2BC26 OR6N2 RPS5 RPS25 PDHB GSR SPCS2 CACNA2D1 IAH1 MT-ND1 MYL3 TPT1 MRPS5 STOML2 TCAP AHNAK COL4A2 PPM1K NES PRDX2 MRPL4 TMEM205 ISCA2 TOMM22 GARS1 RPL17 NDUFA6 DDX3X HLA-B IDH3A APCS GPX3 ANXA6 TXNDC5 TXN2 FBN1 SAR1B APOB ACSF3 HADHA PSMA7 SNTA1 C5 COX4I1 FLOT1 SUCLG2 MCCC1 LEKR1 PTGES2 HSPD1 TJP1 RPL34 TMEM126A DDT S100A8 PHB2 ABHD14B ANXA7 LUM RPS15A SRL FTL VARS1 RAD23A LYPLA1 HSP90AA1 AKR1A1 MECR SRI IDH3B FARSA CFL2 RPS27A EHD2 PSMD3 PSMC5 PARVA ELAVL1 GBE1 HSPB8 DNAJC11 TMEM11 SERPINA3 SERPINF1 TXNDC17 PDIA6 CTSD C8orf82 HNRNPR HLA-A LAMC1 PDLIM1 RRAS SMYD2 ANXA2 LMAN1 DDB1 HSDL2 FHAD1 TUBB4A PREP ENO3 PHKB RPL5 CKM HIGD1A IDH2 KIF5B RPL10A CPNE1 ATP5F1D PPIA CES2 OGDH RPL22 NIT1 SGCA CPNE3 FABP4 EWSR1 NAXE TPM4 FLNA PSME2 TMOD1 MDH1 RPS14 CMPK1 COX5A QDPR PFKFB2 PCDH11X ATP6V1A PALLD C4A FH TPPP ACADM NDUFS7 SEC22B NDUFA5 NAXD MAOA ACTN4 FN1 BCS1L PDP1 DUT CAPN2 PLEC CDH13 ACOT11 L2HGDH FBLN1 PDPR DLD DTNA TTN BCKDHB PCCA CLTB GSS SKP1 CAMK2D A1BG TPM1 UBE2R2 ADPRHL1 PPP3CA AQP1 TOMM70 SCRN2 ITGB1 TINAGL1 MYH9 YWHAE PCYOX1 GNAO1 CAT TUBA8 TRAPPC3 EPDR1 IARS1 TF ALDOA RPL13A MYOM1 ADSS1 DYNLL2 KRT9 NEBL REXO2 VBP1 HSD17B10 HNRNPM PLS3 VDAC2 MTHFD1 LRPAP1 ADH1B CLTC ITIH1 PACSIN2 ATPAF2 ATP2A2 GDI1 CKMT2 RDH14 SVIL CA4 PSMC4 BCAM RAN DDX41 AGL NCEH1 COX6B1 ATP5MF NDUFV3 HNRNPU PDIA3 SUN2 MSRB2 SGCB PSMD1 EIF4A2 LDHD ETFB TIMM13 ANKRD2 SMYD1 ARPC4 PLN SLC44A2 SSB TENT5C TPD52L2 CAST PDHX CAMK2B CUTA NIPSNAP1 PSMD12 HSPB6 ACOT13 NSFL1C ACOT1 MYPN TXN GPD1L TANC2 RPS13 PCCB HNRNPD CTNNB1 CKAP4 ITSN1 CTNNA3 MTX2 AGRN CS RPS16 PRKAR2A NDUFS3 FGB PAFAH1B2 SNRPB APOOL VDAC1 RAB6B SOD3 TNPO1 POSTN HSPB3 DUSP3 COL6A3 PMPCA GNAS CMBL COX7A1 SEC11A HADH TUBA4A LDHB CTSB PPP1R7 SLIRP PRKCB DHRS4 PDK2 CORO6 RPL15 RBP4 NDUFA2 SLC25A11 PSMB6 PTGDS NDUFS6 ABAT TLN1 STX4 TMEM43 GOT1 ABHD11 FLNC CA1 PPP2R1A MACROH2A2 H3C15 PRXL2A ATP5PF UQCRC1 MFN2 SERPINB6 AUH STUB1 ANK2 ZC3HAV1 PITRM1 FITM1 AK3 HNRNPA3 AOC3 PCDH17 C6orf136 RPLP0 CLIC1 AK1 XIRP1 NDUFB5 DNAJA3 HNRNPA2B1 CLGN MYL12B SERPINA1 EIF2S3B YLPM1 TUFM ETFA MSN PGRMC2 TPP1 PPIB GSN LARS2 DDOST MARCKS RBBP4 TGM2 MYH14 PPA1 COL6A2 RPS11 MIX23 MLIP SYNM CDC5L NAPA EHD4 RPL23 SLC27A1 RYR2 AMBP MT-ND2 RPSA RBMX DMAC2L NDUFB3 NPEPPS H2AC21 GSTO1 TOM1L2 RTCB PALMD SDHAF2 MYH13 ABLIM1 PSMA4 AHCY RDX UCHL3 RPS4X ARL6IP5 OPLAH SQSTM1 MT-CO2 H4C1 SH3BGRL2 SYNPO BCKDK APOC3 PGM5 SYPL2 MYH6 HSDL1 SOD2 SERPINC1 EEF2 PSMB2 DNAJA2 SYNPO2 OGN UQCRFS1 BCKDHA TMEM65 ST6GALNAC1 XRCC5 DNM2 RAB2A ITIH4 HBB CCDC141 RPS28 PCBP1 VPS35 SRSF3 ANXA3

Column: pone.0339886.s004.xlsx-CH-Gene_ID
Genes (1224): PGM1 TYMP MYL2 GLRX MB ATAD3A RPS18 ATP5F1D GCDH ATP1B1 RPS20 DNM2 HADHA ATP5F1A RYK CALM1 THEM6 AGT ALDOA CMBL HNRNPAB AGL MRPS16 PDP1 CHDH BSG ITGB1 HSPE1 GET3 MFGE8 LDHA GSTM2 CP ESYT1 MCCC1 BCS1L RPL23A PEPD CLIC6 VIM FLNC MYL6 XRCC5 SGCD TRAP1 PREP MSRB2 RPS6 PHB2 MFN2 ARF4 IAH1 LAMC1 HSPA8 LACTB2 MT-ND4 MTIF2 ETFDH S100A9 S100A6 ADSS1 MT-CO1 PMPCB NDUFB11 PRKACB SERPINC1 RRAS2 SCFD1 HNRNPK ACTR1A RPS10 ADH5 LYPLA1 CCT2 CRYZ PDHX C1orf87 HHATL CLTC NDUFA13 PALM2AKAP2 MACROH2A2 SAMM50 CLUH PHB1 RNH1 RPL37A PSMC6 MGST2 AMBP CMPK1 PCDH17 UGP2 PPIF VTN CHP1 LGALS1 EHD4 NAP1L4 ATP5MG PRDX3 EARS2 ACTR3 DYNLL2 LIMCH1 GNAS PTGR1 LAMB1 PACSIN3 YWHAQ COX7A2 MECR ACAA2 SPG7 COL6A2 TTR FHIT PITHD1 PSMC3 HLA-B EEF1A2 SPTB ERP29 TPD52L2 DDX41 UQCRHL ANK3 PCMT1 PAFAH1B1 IDH2 EMILIN2 NDUFV3 DNPH1 YWHAE MRPS7 CS CA1 HSD17B10 GPD1L KRT1 HNRNPH3 PDCD6IP HLA-DRB1 ACTN1 COL1A1 COPB2 TIGAR TUBA4A PGM5 EZR LOXL1 OPLAH SACS BEND7 ACSL1 ZC3HAV1 PURA UQCRQ ECI2 NUCLEOLIN BDH1 ARL6IP5 ZBED1 AOC3 MRPS23 CTSG CKMT2 NDUFA10 PRKAA2 RADX S100A1 RPS7 FAM162A CRAT GLUD1 HSDL2 ACTA1 HNRNPD DIABLO GOT1 NDUFS2 PRELP MARCKS MTX1 COX7A1 RSU1 ALDH1B1 MYH14 RTN4 PSMA2 ACOT2 HDDC2 APOOL RPL27A DPYSL2 MYH4 PLEC PRUNE1 SLC2A1 ATP5ME KANK2 HADH H2AZ1 COL15A1 HDHD5 CFB CAST NDUFB7 SYPL2 RPS19 POPDC2 FBN1 JUP DSG2 EMILIN1 HSPA5 RPL31 PTCD3 DCTN1 EIF3A IVD NUDT6 AHCY NRAP A1BG RPS28 TOMM70 OGDH ETFA SYNM OXSR1 PPP1CB MRPL49 PGAM1 NDUFB5 FBLN1 MIX23 CRYM ALB GYS1 KCTD16 CRIP2 H2AC25 SUPV3L1 PSMD6 TCP1 PSMB5 GYG1 LARS2 ACTB CALU P4HB SEPTIN2 ATP5PD ACTC1 CLGN CDC23 PRDX4 SDHA EFEMP1 TARS1 FARSA ORM2 VDAC3 USP14 ABCA12 COX6C CORO6 ALDH2 CFL1 H3C15 MMUT SLC25A3 SCCPDH EEF2 COX7A2L SYNPO H4C1 ST6GALNAC1 PDIA3 SORBS1 MDP1 SERPINA1 NDUFB10 MRM3 COL5A3 ALDH3A2 FTL CLCN7 TXNL1 AIFM1 RAB5A RAB10 EPS8L3 UQCR10 PEA15 HSD17B4 RPLP0 VPS29 LGALS3 MYADM MPC2 SLC2A4 OPA3 LAMA5 ACO1 QDPR PPP2CB MTARC2 H2AC11 CRYAB CDH2 RAB11B FARSB HP CTNNA3 AK4 CKM H2AC21 CYCS PLG SYNPO2L ATP6V1A GPNMB UQCC2 PSMC2 RPL23 SUCLG1 IDH1 NDUFS1 CYC1 SNRPB DUT COA6 HLA-A TMEM43 RPS16 GSTO1 C8orf82 HNRNPM PMPCA CAMK2B SPR PCYOX1 NFS1 HSP90AB1 YWHAH CASQ2 CLTB AQP1 MDH1 TUBB GCSH SLC4A1 A2M ACO2 HSD17B8 STBD1 BPNT1 FLNA FIS1 PSME2 RAN NTMT1 PLIN4 LYPLAL1 SNTB2 DMD CAVIN3 EIF2S1 PCBD1 MYOZ2 DES DSP XRCC6 DECR1 PANK4 MRPL47 ATP1A2 MAP3K20 RTRAF LMAN1 MRPS18B TAGLN2 CSNK2A3 NDUFA1 LAMA4 NDUFAB1 PLGRKT CDS2 CKAP4 LTA4H SUCLG2 CHCHD3 TJP1 TIMM50 GDI2 CYB5B NIN ACTR1B TNNT2 KTN1 MRPL4 PSMB3 B2M SMPX ANXA6 EPDR1 NIPSNAP3A RPL24 KGD4 NDUFAF3 EML2 ACSS1 PDXK AAMDC CUL4A CISD1 COQ8A CCT5 HK1 MYL10 NDUFA3 MACROD1 IARS2 RPL11 FABP5 FAHD2A APOO KANK1 NDUFA5 CCT4 RAB21 FKBP1A LAMA2 CCDC146 H1-2 AZGP1 DNAJC11 NDUFB3 NDUFA6 HNRNPA3 EEF1D SOD3 CKB STOML2 PGA4 TALDO1 EHD2 MYH7 NDUFA2 ENO1 KRT10 YWHAZ ARF3 NDUFS5 SPATA20 ATP1A3 GC FH ENO3 KPNB1 ALDH5A1 MT-CO2 SRL LMNA CILP MYO1C PTER ME3 RPS25 IARS1 PSMD7 CAPNS1 RAB12 REXO2 ACOT1 LDHB COL8A1 VDAC2 AKR1C1 DNAJA3 NDUFB9 SAR1B SEC11A DLD PFKFB2 PAFAH1B2 IQGAP1 CPA3 C4B OPA1 PPP2R1A CTSB ELAVL1 GSR FN1 DYSF GRPEL1 TMEM126A COPS7A RPS17 PGK1 VPS35 CACNA2D1 RPL34 MT-ATP6 KARS1 SH3BGR NHLRC2 RAB2A HSDL1 ELOB PDLIM1 ANXA5 TBCA CSDC2 HSPB6 RIT1 SLIRP NEDD8 SFPQ SLC25A12 MYH1 MYL3 VDAC1 C5 PSMB2 COL4A1 SLC27A1 RRAS PGAM2 AFM TOM1 SNX3 RPS2 DSTN SDHAF2 COQ9 COPS8 CHMP4B TTN CCDC141 SOD2 ARPC4 SORBS2 ECH1 PSMD3 PDE1C OTUB1 ZGPAT TTC38 PDK2 RPL8 MLIP SH3BGRL2 FXN PSMA6 GSTT2 SPHKAP BLVRB ATP5F1B TUBA8 HSPB3 RPS14 HNRNPR MRPS28 COL1A2 MMRN2 EPRS1 ITIH4 EPS15L1 GPD1 NES ATPAF1 PFKM SCP2 HBA1 ITIH2 PTGR2 TRAPPC3 PFKL ACADVL HACL2 ADH1B RPLP1 PRDX6 CPT2 NNT SMYD1 DBI VCL PLCXD3 PYGM CAP2 AKR1A1 TST PDLIM5 TMEM33 SUOX PEBP1 NDUFS4 JPH2 NACA GPX1 WDR1 PARK7 KRT31 UBAP2L HSPA4 SERPIND1 SPRYD4 GRHPR CYB5R3 SKP1 TPP1 VLDLR PSAP PA2G4 NEBL TGM2 ABLIM3 RMDN1 FERMT2 NLRX1 C1QBP WARS1 MYH9 PPP1R13L ABHD11 ACAD9 HPX CALR TNPO2 NIT2 HNRNPU ME2 AHSG PRKAR1A SDHB C4A ECHS1 EIF4A2 RTCB GRM5 ALAD ORM1 GSTK1 ANXA3 RPL27 RPL14 KNG1 NDUFV2 HNRNPA2B1 NARS1 NDUFA7 SFXN1 EXOG NQO2 CAVIN4 HMGA1 PARVA ASAH1 RPS15A HSP90B1 TMEM65 CD36 CPNE1 LETM1 DDX3X PPA2 COQ10A STOM FAHD1 MCCC2 CNDP2 APPL1 CYB5R1 BAG6 ADCY5 HNRNPA1L2 UBA1 SLC25A6 TPM1 ZNF407 VARS1 ANXA1 RPLP2 CSTB LACRT DDB1 LMOD2 MAOA CPNE9 PSMA3 RAB1B FHL2 TUBB4B TENT5C HINT2 CPPED1 HRG MT-ND1 ALDH6A1 PALLD PRKACA GPI PCCA PKP1 PCBP1 PYGB RPS27A NDUFS6 HSPD1 CTSD TMEM109 GSS SYNPO2 AK2 RAB7A RHOT1 ATP5MF NAXE SIRT5 COPS6 TLN2 MRPL39 CCT8 SLC27A6 ISOC1 GBE1 DDX39B GAPDH COX5A IMMT COASY IDH3B PLN IDH3G TPT1 PDLIM3 LRRC47 DCTN2 CRELD1 DHRS4 ARPC5L GOT2 CES2 PDHB OGN GSTM3 WFS1 HNRNPC RPL18 ACTN4 MYBPC3 NUCB1 MT-ND2 CAMK2D MRPS27 APOBEC2 LRPPRC HSPA1A HBG1 ATP5PO MGST3 DLST CMA1 SERPING1 RPL13 MFAP5 GPT PPIA MLEC MSRA UBAP1L SPTBN1 ABHD10 SSPN SGCA ANKRD1 CCT7 PALMD CA2 NDUFA9 ACADM MFAP4 COXFA4 TXN UQCRFS1 UNC45B EEF1E1 COX4I1 CA4 ATP6V1E1 ETFRF1 RPS12 NIT1 LUM MYL9 USO1 PTGES2 RPL19 ACOT13 LPP KIF5B NSFL1C NAP1L1 LAP3 COL18A1 PLS3 TPI1 VPS26A TSPO TF ETFB AKR7A2 MT-ND5 SPTAN1 PLCL1 HSPB1 RBP4 RAC2 FHL1 SERPINA3 SSB ISCA2 MRPL19 CCDC91 EMC2 ADHFE1 ADPRHL1 GANAB SYPL1 NDUFB4 PPP1R12B UBE2N XIRP1 ANKRD2 TOMM40 RYR2 CLIC1 ECHDC1 PITRM1 PI4K2A RPL6 ALDH9A1 UQCRC2 HSPH1 MT-CYB COQ6 HPCAL1 DARS1 PKP2 SUN2 RPL15 DNM1L CTSZ HP1BP3 BCKDHB DAG1 PRXL2A NDUFS3 L2HGDH TMEM11 BGN BCL2L13 GGT5 TPM4 APCS RPS3 DGLUCY CANX MRPS5 RAD23B NDUFC2 OXCT1 HEBP2 MYL12B LDB3 MAP4 SOD1 MXRA7 NDRG4 PSMA4 GJA1 ATIC ZW10 PDCD5 PRDX1 H2BC26 S100A4 BCAT2 ACAT1 BCKDHA ECHDC2 SUCLA2 HBB NDUFS8 CCNK ECHDC3 TMEM143 ATP5PB SLC44A2 GDI1 SMYD2 DCN PFDN5 PSMC5 HAGH RBMX ARMC3 DUSP3 PTDSS1 KRT82 ECI1 NDUFB6 POSTN ACP1 GSN SNX12 TUBB2B NID2 SDR39U1 LRPAP1 PHPT1 EIF3F KRT9 BZW2 TINAGL1 EEF1G MAPK1IP1L RPL4 ITIH1 OR13H1 LONP1 TPM2 SLC25A11 COPS3 MAOB MMAB RAB14 PPA1 TIMM44 CAVIN2 PFKP RPL38 SGCB SGCG CPT1B AKR1B1 CSRP3 H2BC1 LACTB LMNB2 HNRNPH1 PDCD6 CTNNB1 HSPG2 TMSB4X SARS2 YWHAG YKT6 ADSL ACYP2 PTGDS ARHGAP1 TLN1 ANXA2 RPS24 ACADSB TFAM VAPA CAT C1orf105 MICOS13 RACK1 MTX2 SLC25A4 FCHO1 NDUFA12 MTPN C3 ACTR2 BAG2 CAV1 HDHD2 AHSA1 FXYD1 RTN2 RPS13 CBR1 DTNA ABHD14B PYDC1 NAXD SARS1 MYOM1 THBS4 OR6N2 ATP1A1 TMLHE TNNI3 CLU NOL3 NDUFS7 TNXB PSMA7 RPL7 TECRL RTCA MYOM2 CUTA STIP1 AFG3L2 DYNC1H1 ATP2A2 TNS1 VKORC1L1 MYH13 ALDH4A1 FGB CFL2 ALDOC HSPB7 COQ5 MYOM3 RO60 COQ7 PSMD2 ANXA7 RPL22 NAGK ABAT HADHB NDUFAF4 HIBCH RDH13 MTHFD1 ITGA7 SERPINF1 VBP1 MRPS34 SMTN TRIM54 C6orf136 FGG MTCH2 AHNAK NUDT18 FLII MYL4 RPS9 TUFM OLA1 NIBAN1 KRT14 OBSCN CAPN1 MSN SRSF3 HSPA9 ATP5PF FABP3 FBLN2 NCEH1 RPN2 HBD DYNC1LI1 STUB1 COL6A1 TCAP AASS AUH ABCD3 MDH2 COPS5 DCXR DBT NUDT3 PGRMC2 MRPL38 APOA4 RPSA TIMM13 COX6B1 RAP1B SLC8A1 DARS2 SNTA1 AK3 ACTN2 YWHAB PSMA5 USP5 ACAA1 CALML5 HRC SLC25A5 COL4A2 F2 RPL10L NDUFB8 EPHX2 PPP2R2D NIPSNAP2 SELENBP1 TMX4 SERPINB6 FTH1 CAPZA2 CTNNA1 PACSIN2 PDK1 AK1 EPHX1 KRT85 RPS26 PRKAR1B LDHD DLAT IDH3A VCP NID1 FGA ESD CSE1L APOA1 ANXA11 HIBADH PSME1 UQCRC1 HIGD1A LAMB2 TPM3 RPL35A XPNPEP1 FLOT1 HSPB2 PRDX2 ACAD8 ALDH7A1 TNNC1 NME1 NDUFB1 COL6A3 GSTP1 DDX1 MLYCD ATP5F1C PSMD13 PDE3A SSBP1 CLIC4 IBA57 PFN1 TGFBI HSP90AA1 MYZAP CAPZB FABP4 CDC5L LGALS3BP TOM1L2 CCT3 RPS8 RPL35 PRKAR2A MYH6 GNAI2 PSMB6 RPN1 MAP1B DMAC2L CRMP1 NIPSNAP3B CA3 PDHA1 PPP1R7 ABLIM1 PSMB1 GPX3 TUBB6 PPT1 SLMAP ETHE1 SIAE DDT KPNA3 ACOT9 CAVIN1 PKM PPIB PRPS1L1 CYB5A NPEPPS PRKCSH TMOD1 ATP5MK PRDX5 ILK NDUFV1 COX5B CDH13 EIF5A PDIA6 PCDH11X PCCB SIRT3 DYNLRB2 BCAM UQCRB BCKDK ABCB8 TWF2 DDOST NDUFA11 GNB4 GEMIN4 MRPS2 EIF2S3B YBX1 ACADS GLO1

Column: pone.0339886.s005.xlsx-Ctrl_full-Gene_ID
Genes (1200): EHD2 PRKAA2 AFG1L NFS1 SYPL1 TIMM8B BZW2 AMBP FBLN2 APEX1 DCXR UQCC1 PGAM5 PCYOX1 USO1 IDH1 PSMB4 COQ10A PSMA3 NDUFB1 RDH13 PCCA NDRG4 PSMC5 CKAP4 ESYT1 COPS7A SERPINF2 MYL4 CDH13 TXNDC17 MAP2K2 AIFM1 PGD HRG WDR77 H1-0 ACTC1 NDUFA7 YKT6 ITIH1 PALLD ELOB SUGT1 DNAJB8 HNRNPR AGT ANK3 HK1 ACTN1 CLIC1 ARPC4 CPT1A TMEM143 CAMK2D ABAT AHSA1 PDXK MTCH2 ACOT1 NRAP NDUFAF4 REXO2 MYOM1 ANXA11 RBMX AP1B1 COQ3 UQCRFS1 SEPTIN2 DDX3X SDHB SRI DLAT COQ5 OTUB1 NIPSNAP2 CTSD UBA1 TMOD1 COL6A3 RAB1B UQCR10 MYO1C MT-ND5 CRIP2 PSMC6 RPL36 LGALS3 LANCL1 DDX55 HSPB1 DHRS4 PTGR2 LAMA5 MYOM3 MT-ATP6 COA6 YWHAQ GANAB GSTO1 PITRM1 AFM PGRMC2 CES2 BKGD FIS1 EPHX2 SUCLG2 PSMD3 RPL19 TLN1 SORBS2 HDHD5 HINT2 SKP1 ARHGAP1 RPN2 NDUFC2 SDHAF2 MMAB TPSAB1 SCCPDH ANXA2 ANXA7 COL8A1 GSTM3 EMILIN2 LAMC1 LDHD ESD CISD1 DMAC2L RPS13 ANKRD1 PRKAR1A NDUFA6 RPL29 SPATA20 AZGP1 NAPA DLST DPYSL2 MRPS16 ISOC1 MACROD1 PEPD FTH1 HTRA2 HSD17B4 BLVRB SMPX FITM1 CLTC ATP5PD HNRNPC USP5 NDUFS4 ATP2A2 PSMA6 CRYAB NDUFB7 CBR1 FBN1 ALDH2 TRAPPC3 MCCC1 STBD1 MYADM ANXA1 MACROH2A2 AFG3L2 STX7 ARL8B DCUN1D5 HSPB8 ARL6IP5 PRKAR2A FABP3 OBSL1 BGN AK2 GRPEL1 ARF3 PFN1 TLN2 OPA1 ANXA6 SERPING1 RPS10 ECHDC2 LGALS3BP EHD4 HSP90B1 ATP5ME UBAP2L RPL18 CTNNA3 ACOT2 IDH3B RPS24 SAPCD2 ATP1A3 TARS1 SERPINH1 MRPL4 OPLAH GPT PRDX5 SPTB MT-CO1 ACO1 SDHA PLS3 GSTM2 ACAD9 CANX NDUFS2 CA1 RPL13A THEM6 RPSA NEXN HNRNPH1 ILK NDUFS5 OR6N2 NDUFB6 OGN MICOS13 HSD17B10 COX7A2 MLIP AAMDC PEA15 UNC45B CMA1 PPP1CB MRPS23 MLYCD ORM1 H3-5 CA4 GYS1 AKR1B1 RPL4 CCT6A NDUFB8 KRT16 PSMB6 OPA3 DSTN DSG2 PMPCA ANXA3 ANXA5 SAMM50 VIM PSMB1 SERPIND1 PSMB3 MSRA PA2G4 SIAE SYNPO PSMA4 NLRX1 COQ6 PEBP1 MYL9 YWHAG PSME1 SLC27A1 PSMD2 PSMB5 UQCRB SLC25A3 CISD3 EPHX1 HSPB2 ATAD3A ERP29 NME1 DDB1 CAPNS1 ACP1 SULT1A3 TXNDC5 PRPS1L1 NUDT6 SPR TJP1 TPPP PLCL1 SSBP1 ORM2 UQCRC1 HNRNPM SERPINC1 TNXB TMEM109 ELN SLC2A4 TINAGL1 AKR1A1 PTGES2 NDUFA9 HNRNPU NID1 NDUFV1 DSP STT3B NDUFA13 SUCLG1 HINT1 TTN BCKDK TOLLIP RPS15A LDHA MRPS18B ATP5PO NDUFS7 ARHGDIA CRMP1 YWHAZ PLN MYH1 MGST3 PFKM GNB1 AOC3 FLII COX7A1 TCAP OXSR1 GATC DDOST COX6B1 ATPAF1 HDDC2 PSMC1 FLNA TGM2 H2BC1 ACAD8 GNB4 EEF1A2 CCT3 RAB5C KNG1 ALDH7A1 PSME2 AK1 PFKFB2 KPNA3 RTN4 KIF5B NPEPPS GSTP1 ACTN2 HSPB7 ABHD11 MGST2 UBE2N PCCB SORBS1 CALM1 RPS7 CRYM C1orf105 MYOM2 CCT4 COL1A2 HSPE1 HSPA8 NDUFA2 METTL5 DCTN2 VDAC3 CRAT RPL13 XRCC6 PRELP CHCHD3 FARSB GPI HIBCH PHPT1 NIPSNAP1 CTTN ITSN1 ADHFE1 MYL12B CFH ETFRF1 DBT CALU HPCAL1 TIMM21 CHDH TAGLN2 MDH2 ACSS1 MRPS22 NDUFB3 RPL38 GNAO1 PCBP1 RPS9 LMNB2 CCT8 MRRF MMUT HP1BP3 RAD23A PCBD1 FARSA DES SNTA1 PHB1 MRPL47 EIF3A ALDOA PSMD12 PRKACB PDK2 STIP1 RPS12 SSR4 GBE1 WARS1 DTNA PSMC2 CALR LRPPRC JCHAIN MXRA7 CPT2 APRT VWA8 HSDL2 PPT1 DARS2 HARS2 RPS16 CAP2 NDUFS3 YWHAB SLC25A12 ALAD SOD2 PYGM MRPS7 OXCT1 HSPD1 DYNC1H1 CAMK2B NID2 ATP5F1B PPP2R2D ATP5PF VARS1 RAN CKB MTARC2 HNRNPA1L2 LACTB C1QBP P4HB SFPQ OGDH PLAA RTCB CDC5L RPLP0 AHCY MT-CO2 RAB21 RAB7A CTNNA1 RPL31 SYNPO2L PDCD5 EIF4A2 ITIH2 GSR RPL27A RHOT1 SYNPO2 YBX1 SEC11A FHL2 LMAN1 S100A1 HDHD3 PDHB APEH NCAM1 TMX4 FERMT2 DDX41 ART3 SMYD1 PRKACA HSPA5 BCS1L SLC27A6 PGAM2 NDUFV2 TOMM70 SCAMP3 HBD SPTAN1 CASQ2 UBE2K NES KGD4 CKM HNRNPK ATP5MK PDLIM3 PDCD6 HLA-A NQO2 TUBB2B PGM1 SLC4A1 CPPED1 H2BC18 ITIH4 LAMA4 ATAD1 ALDOC CAVIN2 MTX1 NDUFA11 RPL37A EIF3K CUL4A CSE1L HADHB ME3 PSMA5 PRDX4 MYH13 TMEM205 CYCS MYH10 RPLP2 ARF4 HSPH1 DECR1 MAP4 ACADVL RPLP1 COL15A1 PGAM1 SOD1 APOOL COL6A1 SGCD EEF1G ABLIM1 CAPN1 MTCH1 ETFDH IARS2 KRT1 APOA1 GDI1 CILP TST YWHAE COX7C RACK1 SELENBP1 ATP1B1 ACTA1 PPP1R13L SLC25A20 JPH2 PPIA KANK2 ATIC PKM TBCA PURA ADCY5 ACTN4 MFN2 RPN1 GCDH SMTN BDH1 COPS3 SRP14 ACAT1 VCP WFS1 HIGD1A GLRX EXOG MCEE PTER MIX23 ACOT11 CTSZ SERPINA1 MYL6 MYH7 PSMB2 CIRBP UQCRHL MFGE8 RPS2 TNS1 NDUFA5 ATP1A2 TPP1 BCO2 UQCC2 FKBP1A ECI1 SARS2 DNPH1 LRRC47 TMLHE NEBL ELAVL1 TFAM CAVIN4 VAPA FN1 CPA3 TPD52L2 COL18A1 KRT2 RRAS IARS1 GC FAM162A KRT9 LMNA DDX39A PSMC3 SLC1A3 SH3BGR RPL10L CCT2 TAGLN ACTB HLA-DRB1 NIBAN1 ALDH3A2 MRPS9 RAD23B RPS6 DLD LDHB SNX12 EPS8L3 TTR DSC2 AGL NDUFS8 HHATL H2AC11 APOB PDLIM5 ECH1 SIRT3 PARK7 RADX CSNK2A3 EIF5A CLIC4 NDUFS6 TWF2 IMMT ACADS MB PPIB PREP VCL TOMM20 MAPK1IP1L NAXD TPM1 HNRNPA3 ALDH9A1 FLOT1 RSU1 NAXE SYNM ADSS1 NAP1L4 CLTB APPL1 PDCD6IP CRYZ CAPZB SIRT5 OBSCN A1BG LAMB1 GSN HNRNPL HAGH NDUFA12 UGP2 S100A9 TUBB FLNC GPX3 ACADM IDH2 PFDN5 MRPL41 FKBP2 NDUFB11 PFKP RTRAF EIF3L AK4 CDH2 CCDC141 MRPS28 HDHD2 EEF1D HNRNPH3 GPD1L CAVIN3 AK3 MIPEP ALDH4A1 DDT TRAP1 LAMB2 DAP3 TSPO CPT1B XIRP1 SERPINB1 COX5B FAHD1 MRPS34 COXFA4 NDUFA3 MT-ND2 TPI1 IL11 HNRNPA2B1 BAG3 SNX18 ABCA12 DBI PPIF GRM5 ISOC2 ADIRF MRPS2 JUP LUM ME2 RPS28 NDUFB4 IDH3A ALB SACS SRL PSMA8 FAHD2A IVD PLIN4 NTMT1 MRPL38 CYC1 MFAP5 TXN ALDH6A1 OLA1 PSMD6 MTX2 HIBADH GPX1 SLC25A24 CTBP1 BCL2L13 RPS19 RPL34 PEX6 FGG RABEP1 FTL TUBA1C PNPO RPL6 RPL24 FGA MYL3 PDHX NDUFAF5 TUBB4B SLC8A1 PMPCB NDUFAB1 HSPG2 TMSB10 HSP90AA1 CUTA CALD1 ACOT13 BCAT2 PYGB PAFAH1B2 HBA1 SLMAP TNNC1 MECR LEKR1 VPS29 EPRS1 ATPAF2 COX6C MYLK3 TAX1BP3 PKP1 LETM1 MPC2 MYH6 NDUFA1 MYH14 TKT IQGAP1 IDH3G APOBEC2 NIT2 EIF2S3B PDIA6 TOMM22 ATP5F1C ECHS1 ACADSB RPS18 RRAS2 TNNT2 VAT1 GSTK1 CYB5A RNH1 GOT1 SDR39U1 NDRG2 RPL23 TIMM44 TG SGCB AQP1 COL1A1 RAB2A PACSIN3 SPG7 PLCXD3 ADSL TF COL6A2 ADH5 RPS25 HP COL2A1 PDK1 RHOC PACSIN2 C16orf89 UBE2M EML2 DARS1 NDUFA10 PTMA MYOZ2 NACA RPL22 TXNRD1 RAB5B ACSL1 TUBA4A HSDL1 FAH QARS1 GLO1 AHNAK LGALS1 NDUFB9 RPL8 NNT LPP ETFB FABP4 HEBP2 RAB12 HEBP1 TPM4 TRIM54 PCYT2 SERPINA3 RAB11B PDP1 GPX4 TMSB4X SPTBN1 COQ7 PPP1R12B NCEH1 B2M EZR RPS3 TMEM65 HSP90AB1 DDX1 FXYD1 STOML2 RPL11 LAMA2 ATP6V1A GET3 ACOT9 GOT2 ENO2 GLUD1 TUBB6 AKR7A2 ABCB8 NDUFB5 APOO NHLRC2 RPS20 FABP5 TXNDC12 HACL2 CD36 MDH1 ITGA7 TMEM256 DNM2 APOC3 APOA4 CFL2 VTN TPT1 RO60 PTGDS CYB5B ADPRHL1 PSMA2 ACAA2 COL4A2 MPRIP SNRPB HSPA4 MYL2 MAP3K20 XIRP2 MAOB VDAC1 CCT5 RYR2 DMD CAV1 SGCG MYH4 BCAM RPS8 LAP3 EPDR1 L2HGDH SOD3 ISCA2 F9 ECSIT PARVA UQCRC2 DNM1L AKR1C1 PHB2 AP2M1 PPP1R7 PRXL2A MYL7 CAT PRKCSH QDPR ACO2 MRPS27 CFL1 GNAI2 DYNLRB2 DDX17 HBB DNAJA3 AUH COQ8A KRT10 MT-CO3 CP CLU CKMT2 MT-CYB NANS DNAAF8 PCMT1 PRDX6 CAST HADH MT-ND1 CSTB SNTB2 NDUFS1 COX4I1 NARS1 PYDC1 ATP5F1D PDIA3 DUSP3 GAPDH SCLT1 CYB5R1 COASY NSFL1C ENO1 LMOD2 MCCC2 H2AZ1 CSRP3 BSG ATP5MF ALYREF PPP2CB CS HSPB3 SRSF7 GGT5 ATP6V1E1 NDUFB10 MAT2A CNDP2 LMO7 ASAH1 DPT APOD MAOA ACTN3 OR13H1 DCTN1 UQCRQ RPS27A IBA57 MSN RPL14 SLC25A5 GART FH ETFA AHSG TACO1 CDS2 CTSB HADHA RPL35 CAVIN1 C3 MYBPC3 LYRM4 MYPN NARS2 KARS1 APCS PDHA1 HSPB6 DYSF NAP1L1 ZW10 PFDN2 PPP2R1A F2 CCT7 EEF2 HSD17B8 CPNE3 COPS4 SERPINB6 WDR1 SLC4A3 KRT14 ADH1B GNAS PSAP HSPA9 YWHAH GYG1 COQ9 HLA-B ACTR1A ATP5MG ABHD10 MYH9 PKP2 H2BC26 VPS35 TUBA8 MTHFD1 ANKRD2 ATP1A1 VDAC2 MYZAP USP14 CMBL RPL15 FGB SLC25A11 DGLUCY RPS21 PSMD13 HRC APOE HSPA1A SUCLA2 SLC35A4 KPNB1 RAB10 ATP5F1A SLC25A6 RPS5 TUFM RPS14 ALDH5A1 SLC25A4 TNNI3 GLS C4A GEMIN4 MAP1B TANC2 CPVL TERF2IP PRDX2 SSB NUCLEOLIN NIT1 ADIPOQ PDLIM1 LONP1 HNRNPD MT-ND4 PRDX3 TPM3 TPM2 HPX GRHPR SUOX MAT2B A2M ITGB1 COX5A MYL10 ATP5PB PLEC SLC2A1 RPS3A SGCA CHMP4B PGK1 RPL7 CHP1 ECI2 CYB5R3 PRDX1 PPA1 LDB3 AGRN ACAA1 SNRPD3 TTC38 PANK4 H4C1 S100A11 LYPLAL1 CLUH UBE2L5 PGM5 XPO1 BCKDHA FHL1 CAPZA2 ANXA4 MT-ND6 TOM1L2 GDI2 CTNNB1 ENO3

Column: pone.0339886.s006.xlsx-In-Gene_ID
Genes (247): NHLRC2 RDH13 CMA1 RPS9 MGST2 TNPO1 CORO6 SLC8A1 CAT KRT10 MRPL39 GAPDH AOC3 TARS1 SGCG LYPLAL1 CSTB BCS1L TST KANK2 PPA1 ISCA2 LETM1 KGD4 PRDX2 SIAE ACOT11 DMD PRDX6 CMPK1 MICOS13 RACK1 ECI1 STX7 SLC27A1 NDUFS6 DAG1 PA2G4 RO60 SLC1A3 ACSS1 YWHAE SDHA ORM2 RPN2 TMEM256 CDS2 PARVA MAT2A SLC25A3 NDUFS7 PSMB2 S100A13 PRKACB NUDT6 NDUFA7 SMYD1 UQCC2 CAST TGM2 KRT1 RRAS MTCH2 HINT2 COX5B PKP2 ETFB OPA3 DCXR SIRT3 HNRNPH3 PSMD1 PRDX1 RPN1 TMOD1 COQ3 ETFA DNAJA3 MYL9 UQCRC1 TSPO XRCC5 NAP1L4 CBR1 NDUFA3 SCCPDH H2AZ1 FXYD1 PGK1 TARDBP AMBP RAB5C ATP5ME AHNAK ACAT1 L2HGDH DLST MRPS34 PKP1 WFS1 HSD17B10 BCKDHB COQ7 MRPS7 KRT85 MRPS9 DIABLO ALDOA PDHB HNRNPA2B1 HNRNPD TUBB6 ACSL1 FN3K ATP5F1D PRKACA NDUFAB1 GPD1L OGDH EPHX2 VAPA HSP90B1 MDH1 MIX23 PSMB4 RPS2 MT-ND4 PTGR2 EPS8L3 NACA TIMM21 ACTC1 MTARC2 NIT2 AFM RAB6B YWHAB H2BC26 ARL8B PSMD6 TIMM8B ATP2A2 CLIC4 SGCB RYR2 GLS ALDOC ADH1B ECHS1 NID1 MLIP GGT5 DYNLRB2 RPL24 RPS16 PEX6 DLAT MYOM1 NNT GLO1 SLC25A11 PSMA4 CLTB FSCN1 RPL6 EEF2 PSMF1 MT-CO2 NES GNAS GPI FHL2 TXNDC17 KRT82 SRL NME1 EMILIN1 SEC22B PGM1 TXNL1 COX6B1 MYOM3 PSMA5 UBE2N GCDH RPL15 GSTP1 RTN4 EIF2S1 MYO1C RPL17 IMMT TYMP AK3 DGLUCY ABCA12 SNTA1 HSPA9 HNRNPU IDH2 XRCC6 FIS1 ECH1 ADH5 ACO2 ALDH2 TPI1 MYL2 THEM6 RPLP1 ENO1 ISOC1 ABHD14B MT-CO3 EEF1G MECR HSDL2 GOT2 ACOT9 EHD2 PGM5 C4A RPS12 SEPTIN2 DLD NAXD NAP1L1 UQCRFS1 RAC2 FH GOT1 CDH13 OR10Q1 ALDH6A1 ELOB CYB5R1 BSG SPRYD4 EZR MB CAMK2B TLN1 RPS27A APOO PLN PSMD7 DARS1

Column: pone.0339886.s006.xlsx-Mid-Gene_ID
Genes (195): PRDX3 BCS1L ADH1B TUBB4B RPS25 TSPO ACAA2 MRPL49 BCKDHA RIDA BSG BPNT1 RYR2 FXYD1 SLMAP DCXR RDH13 AP2M1 AK2 SLC27A1 XRCC6 POSTN SYNPO GCDH SERPINC1 RAN RPS20 TCP1 HBB B2M IMMT CLTB FH RPL13 PGM5 NID1 SLC35A4 PSMA6 TGM2 ECI2 RPN1 COL1A2 PGK1 SF3B3 QARS1 PSMA3 HSPA9 COQ10A CLIC4 NDUFB4 CYB5R1 ORM2 ADSL TMOD1 MYL2 HECTD4 PLS3 ACO2 MTX1 PRDX2 MT-ND4 AMBP MRPL39 EIF2S1 PTGR2 SLC1A3 ANXA7 OPA3 TPP1 HSP90AB1 MT-CO3 MKLN1 UQCRQ VAPA TPI1 MYO1C JPH2 UBE2N PRDX1 ACADSB MMAB SLC25A12 COX20 ALDOC ALDH9A1 MECR ETFRF1 MICOS13 SGCA UGP2 PRKACA PNPT1 CBR1 CAPZB DGLUCY RAB10 SLC25A4 GRHPR SPTBN1 NUCB1 CSTB LMOD2 ACSS1 MPC2 ACAD9 CRIP2 ATP5PO CRYZ SAR1B KGD4 IBA57 SNTB2 NME1 ALDH2 SSB NPLOC4 TYMP RPL31 HNRNPU LYPLAL1 EZR CORO6 ACOT9 RPL35 AHCY NAP1L1 CYCS IDH2 ILK ALDOA PCDH11X EHD2 YWHAZ HBD ACTA2 HNRNPM RPS5 GOT1 MYL9 JUP ANK3 ETFB MLIP MT-CO2 COX5B LMO7 SLC2A4 PRDX6 HHATL AK3 RAB2A GPD1L ACOT11 CCT8 ATP1A1 ITIH4 NHLRC2 DMD YWHAB NDUFS6 ACOT13 TXNDC17 COL8A1 STBD1 DLAT MRPS34 GPI TMEM126A REXO2 SLC25A11 SRL PDHB RBMX RPL8 PANK4 YWHAE ELOB RPL22 NIT2 PSMA4 ACSL1 SUCLG2 PLCL1 RPS28 TXNRD1 NDUFAB1 SDHA HSDL2 MYPN EPS8L3 SLC8A1 CAVIN2 PRKACB H2AZ1 APOO

Column: pone.0339886.s006.xlsx-Out-Gene_ID
Genes (247): GBE1 MTARC2 DCXR HTRA2 RNH1 XPO1 SLC44A2 PFDN5 PKP2 HNRNPL CTBP1 S100A13 SLC4A2 POSTN HBD CDC5L LAMC1 LMNA TXNRD1 AK3 TPT1 MDP1 PTPA NDUFAF7 ARPC4 PCYT2 RAB21 COPS5 RAB1B AK1 PDIA3 DDX55 HBB HNRNPA2B1 MGA CDC37 CAVIN2 LARS2 FBN1 ISOC2 RPL13 PSMA4 PGK1 FARSA PRKCB YWHAZ EXOG TPI1 COX4I1 ILK MYH14 RPL35 SRL PTDSS1 RPL22 MT-ND4 CCT7 SEC22B NDUFB6 RSU1 ATP5PO TPM4 PSMC3 EEF1D FARSB PRKAR2A ARF3 ALDOC IDH1 MYH6 KGD4 SSPN YWHAG RPL8 NACA MRPL49 WFS1 MECR RPS15A ADH1B ACOT13 PTGR2 LMO7 GARS1 RAB5A PSAP H2AZ1 SERPINF1 VLDLR TP53I3 BLVRB MYZAP CA1 PAFAH1B1 GSS PTCD3 ATP1A3 RPLP2 RPLP0 UQCC1 S100A4 CTNNA3 RPN2 FXYD1 H2AC11 RPL13A HSD17B8 ITGA7 ATP5PB NUCLEOLIN CRIP2 SPTBN1 UNC45B SMYD1 CCNK NME1 SLC25A3 MTX2 SEPTIN2 PSME1 TANC2 ACP1 SLC4A1 GCSH ACAA1 RPS9 MYL12B SOD1 ETFRF1 DLAT TAGLN2 CLTB DUSP3 HNRNPA1L2 SAR1B FITM1 COL18A1 PPP2R1A TNNC1 MLIP SLC2A1 MYL10 EIF3K BAG6 SNX3 CLIC4 NAP1L1 SLMAP MYL2 COA3 GCDH DYNLL2 HSP90AA1 PDHB MIX23 PRDX6 RHOT1 CAPZB H2BC1 REXO2 BCAM ARL8B FAM162A CCDC141 VAPA RYR2 CHCHD3 CORO6 ALDOA COX5B RPS25 MRPL47 MCEE RBMX NLRC5 CAST DGLUCY IFIH1 RPL31 ACOT9 YWHAE HSDL2 MRPS7 CDS2 BAG3 LAMB1 GNAS YWHAH CLTCL1 CAT CCT8 PCDH11X ACTN4 RTN4 CA2 NSFL1C B2M TCP1 MTX1 RAD23B COL5A3 ENO1 RPS12 MFAP5 PNPO AHCY GPD1L FERMT2 TGM2 ALDH4A1 LYPLAL1 CSTB NDUFS5 YWHAB TXN2 C6orf136 VCP ALDH2 JUP PDP1 RPS18 ADH5 MB APOO NDUFA3 SERPINA1 NIT2 SACS RPL27 PEBP1 FHAD1 ACTC1 MT-CO3 COQ5 PGM1 RDH13 RPS21 FECH TUBB UBE2N C1QBP MCCC1 HHATL LDHA NDUFB11 ADPRHL1 SLC25A5
